Source: Rummagene, which extracts columns of genes from supplementary tables. Genes are given as human symbols even where the study used another organism, and not in the table's order.

Genes (10): FRRS1L SLC25A39 SYN2 TBC1D8 NRG2 SHANK3 MAGI1 SYN1 DNAJC5 IQSEC2
Column: Table_3.DOCX-0-Protein
Caption: chain modifications of amino acids by genetic variations, implicating the effect of protein function (**Supplementary Table 3**)  Click here for additional data file

Genes (13): CHD2 FRRS1L DNAJC5 SLC25A39 NRG2 SYN1 SHANK3 TBC1D8 CACNA1A SCN10A SYN2 IQSEC2 MAGI1
Column: Table_2.DOCX-0-Gene_name; fgene-11-590924.nxml--Gene_name; fgene-11-590924.nxml--Gene_symbol
Caption: candidate genes and classified as pathogenic or of uncertain significance according to ClinVar classification (**Supplementary Table 2**)  Click here for additional data file

Genes (7): MAGI1 SYN2 SHANK3 NRG2 TBC1D8 CACNA1A SLC25A39
Column: Table_1.DOCX-0-ACMG_AMP
Caption: de novo CNVs. CNVs were validated by array-based SNP analysis (Illumina Infinium Omni2.5-8 BeadChip; **Supplementary Methods**)  Click here for additional data file

Paper: PMC7874053
